Gene lists read by software from the paper's tables and supplementary files (Rummagene). Names were converted to human gene symbols, whatever the organism studied; row order is not kept.

Genes (7): MMP14, PRSS2, VCAM1, EEF1A1, CDH2, LILRA4, GAPDH
Column: ajas-17-0793.nxml--Gene_name
Caption: gene to normalize the target gene expression. The primer of genes was shown in **Table 1**  Primers for real time polymerase chain reactionLILRA4CDH2MMP14VCAM1LOC100139209EEF1A1PRSS2BoLA-DQABOLA-DQBGAPDH

Paper: PMC6325397
